Paper: PMC10912329
Source: Rummagene, which extracts columns of genes from supplementary tables. Genes are given as human symbols even where the study used another organism, and not in the table's order.

Column: 42003_2024_5958_MOESM3_ESM.xlsx-Figure_2_a-gene
Genes (8): IL7R, CD19, NCAM1, CD14, CD4, PDCD1, TIGIT, CD8A

Column: 42003_2024_5958_MOESM3_ESM.xlsx-Figure_2_d-gene
Genes (71): CLEC12A, BTLA, CD4, TNFRSF9, SLAMF1, SIGLEC5, CD9, ITGB3, ITGAV, CD200, ITGA1, CD2, KLRB1, CD24, SPN, TNFRSF4, PVR, TNFRSF1B, ITGA2B, THY1, CD63, SLAMF6, CD48, ICOS, NT5E, ITGA6, FCER2, PDCD1, ITGAE, IL7R, CD55, PTPRC, VCAM1, CD69, CD27, CD86, CCR3, CD226, CD160, CD44, CD274, CD38, CD200R1, SIGLEC1, CD19, KLRG1, CD81, CSF1R, NRP1, PECAM1, HAVCR2, C5AR1, LAG3, CXCR3, CD93, CD22, CXCR5, ICAM1, SELL, TNFRSF18, CXCR6, ITGB1, CD5, LAMP1, SDC1, VSIR, KLRD1, TFRC, CD163, BST2, CD40

Column: 42003_2024_5958_MOESM3_ESM.xlsx-Figure_3_b-gene; 42003_2024_5958_MOESM3_ESM.xlsx-Figure_3_c-gene
Genes (13): CD19, CD40, CD27, CD8A, PDCD1, CD14, CD4, PECAM1, CR2, CD163, CXCR5, CD274, PTPRC

Column: 42003_2024_5958_MOESM3_ESM.xlsx-Figure_3_e-gene
Genes (30): CD3D, CD24, CD3E, RPS10, RPS26, CXCR4, CD8B, VPREB1, VPREB3, IGLL1, RALGPS2, CD3G, LIME1, NOP53, LCK, CD2, TCL1A, CD79B, IL32, LAPTM5, CRIP1, CD69, HCST, GIMAP7, BANK1, MS4A1, CD79A, NCOR2, BCL11B, FYB1

Column: 42003_2024_5958_MOESM3_ESM.xlsx-Supplementary_Figure_1_a-gene
Genes (17): ICOS, IL7R, CD19, NCR1, CD69, PDCD1, TNFRSF9, CD274, NCAM1, CD8A, TIGIT, CD4, CD27, CD14, CD86, CD28, SELL
